Paper: PMC4427070
Source: Rummagene, which extracts columns of genes from supplementary tables. Genes are given as human symbols even where the study used another organism, and not in the table's order.

Column: dmso-8-227.nxml--Unnamed_0
Caption: were purchased from Thermo Fisher Scientific (Waltham, MA, USA) and are further described in **Table 1**  RT-PCR probes ID and sequencesFASSCD1COX1ACOX1CPT1ACPT1BIL-6IL-1βTNFαMCP1 (ccl2)18sACCPPARα
Genes (7): ACOX1, CPT1A, CPT1B, FAS, IL6, MT-CO1, SCD
